Paper: PMC8155599
Gene lists read by software from the paper's tables and supplementary files (Rummagene). Names were converted to human gene symbols, whatever the organism studied; row order is not kept.

Column: Table_3.XLSX-Sheet1-Unnamed_1
Caption: stages, respectively, that were previously reported for different or similar traits in other populations (**Supplementary Table 3**)  Replication of 19 previously discovered loci in our study populations  Click here for additional data file
Genes (8): ALDH2 BRAP CUX2 HECTD4 HMGA1 NAA25 PTPN11 SMIM29

Column: Table_1.XLSX-Sheet1-Unnamed_1
Caption: for weight in men, and the CUX2 gene reached significance for WHR in men (**Supplementary Table 1**)  Identified independent signals at a previously reported gene with genome-wide significant associations  Click here for additional data file
Genes (9): ANKRD52 CUX2 GRM4 HMGA1 ILRUN PAN2 RNF41 SLC39A5 SMIM29
